Paper: PMC12289305
Source: Rummagene, which extracts columns of genes from supplementary tables. Genes are given as human symbols even where the study used another organism, and not in the table's order.

Column: elife-98903-supp4.xlsx-Sheet1-Supplementary_file_4_The_potential_target_genes_of_YTHDF2_in_NSCLC_cells
Genes (1039): TMEM168 PCNX3 MSANTD3 CDC42EP4 RNF213 RTL10 SIN3A CREBZF CAMSAP1 TRIM56 SNX19 PITX1 GPR37 FEM1A FEM1B HSPA13 NUAK2 CYBC1 PCF11 PRUNE1 CXCR4 OPN3 SPATA13 WDR26 ATF7IP TMEM127 PAQR4 ZFHX3 DLX4 KLF4 FBXO42 ESS2 F2R FLCN ATP11A ZNF503 RAB9A RPRD1B PRSS23 MIER3 FKBPL SLC61A1 BLTP2 FOXN3 FAM107B CPSF7 BORCS6 VIRMA ZRANB1 FHIP1B RBM12B ZNF286A CSTF1 NFE2L1 HSPA1B PMS2 TIGD5 HS6ST3 BCL9 TEX2 POGK RIOX1 GCC1 CHD7 STIL SIX5 BDNF SNAP47 TMEM115 INSR TTPAL AP5B1 DAG1 MACIR MEX3D TMEM250 LRRC61 ZDHHC3 RUNX1 SLC33A1 SERTAD3 TBC1D9 THAP7 PDPK1 BMP6 MID1IP1 ATOSA SDC1 LHX4 ZBTB37 ZNF160 PHLPP2 TBC1D14 MED13 IST1 MAP1S ZNF543 ZDHHC7 OXSR1 ZNF646 JAGN1 H2AX PRR5L FRMD8 FARS2 PPP1R26 IQSEC1 QSOX2 BMPR1A TBX3 KIAA1549 TICAM1 ASH1L EGFR CHML PGBD1 ATXN1L VANGL1 ANKLE2 ETV3 CBX2 RNF145 ZBED4 SYNRG RNF24 TPBG AMOTL1 KEAP1 PIAS1 ZNF451 BTN3A1 ANKRD33B LCMT2 ALKBH4 FBXW2 MTHFSD FRYL HEATR6 AMMECR1L KLHL9 DNAJB1 ARHGAP35 BTN3A3 TRAK1 DUSP16 SSH2 SMAD3 COG1 ZBTB38 VCPIP1 FOXO1 AHCTF1 FAT1 ZKSCAN1 LIMD1 ZNF148 NEU3 ZNF672 EME1 SACS SLC16A1 FZD7 CDKN2C ZSCAN12 EPOP BCOR TNFRSF10B SOX12 GPBP1 FAM20C EHMT1 ERCC4 ZFX C6orf47 PRKX FAM78A SLC25A28 CELSR1 KIAA1958 SPSB1 TSHZ1 ZNF217 ZBTB44 TOR3A HIPK3 CELSR3 ICMT POGZ SEPHS2 ZNF121 ACP2 CHTF8 GRWD1 RUNDC1 LRRC8D SLC22A5 CBX4 TASOR2 MFAP3 TUG1 AP1G1 RAI1 ALG11 MRPL57 RPP25 PPP4R3A PODXL P2RY6 BICD1 NHS AMOTL2 TOR1B NR3C1 PRR3 SETX VPS39 TAB2 PIK3R4 ZBTB10 MAP3K4 LMTK2 PMM2 FBXO31 CKAP4 CEBPG ARSG FUT1 RAB40C NOTCH1 ZSCAN29 FUT4 WDR82 BTBD7 BRD3OS UNC13B CDK13 ZNF623 TBC1D9B ASXL1 DDX24 UBE2Q1 NCEH1 CELSR2 TRAF6 TTL CNST C2CD3 ADARB1 USP6NL TIPARP DSTYK SMG8 SLC25A29 UBIAD1 MC1R ZCCHC14 MYPN SLC30A1 FZD1 ANKRD40 BCL2L13 TBC1D24 ALDH1B1 HOXC13 UQCC4 EPM2AIP1 UBQLN2 GLT8D1 TCF19 MANEA ZC3H12C ARID2 EDNRA ADO RBSN ZCCHC3 TMEM203 NOTCH2 PDPR CRK AXIN1 DUSP4 BHLHE40 EPOR ARHGAP31 HOXC11 FJX1 KAT6A VASN LARP1 BTN2A1 ABRAXAS2 FOXC2 FOXO3 CRTC3 ZNF525 ARID1A TXNDC11 SLC7A1 SYDE1 SLC12A7 STS CYREN RHOF KIAA2013 ITGA5 FZD5 ZNF629 ABCC1 TNFSF9 SON PRMT2IP OSBPL2 AFF1 DOLK MET ITPRIPL2 VEGFA MED13L LRRC8E RNF139 ORAI2 IRS2 PLXNA2 CLTC ICOSLG FAM110C SSH1 RNF26 MID1 PEX13 ZNF689 SLC35C1 TSPYL4 ZBTB24 PWWP2B TMEM97 UMPS KBTBD6 DYRK1A MON2 NFATC3 TAPT1 VDR MFHAS1 KLF13 ZBTB35 INHBE ZBTB2 SMAD6 ZFP64 TMEM37 TMEM43 ABL1 SLC15A4 HSDL1 OLFM1 KLF6 IMP3 H6PD PIP5K1C C5orf24 TBC1D16 ZNF641 NFE2L2 ZXDB COBL SCO1 RPS6KB1 TRUB2 TMEM170A TULP4 CHPF CHD6 SIRAL2 ERCC6L2 TMEM11 RNF111 OTULIN TEX10 TRIB1 ZNF592 NUP50 DCTN5 URGCP ATMIN GPR161 CDKN2B TOR1AIP2 B3GNT9 SH3PXD2B SKIL EXOSC2 MTMR4 NME6 ZNF764 SLC45A4 CLCF1 GPR63 TACC2 GTPBP2 FBXL14 DIPK2A PSKH1 MRTFB DHX33 BYSL F8A1 ZNF140 MAPK4 INVS JUND RBM15B ZNF776 SHPK ZNF292 SIAH2 MEIS2 MBOAT1 KCTD2 PIP4K2B COA7 EIF2B1 ARRDC3 NLRC5 FRAT2 PFKFB3 TNFAIP1 SLC10A3 ARHGAP32 ZNF317 TADA2B KCTD15 NOCT MYO9B TSKU KANK1 PIGM QTRT2 VPS18 SLC35E1 STK35 USP30 BAHD1 ALG2 ADNP2 SEMA4B ADAR HSPA1L BTG2 RHOU ZNF865 MAD2L1BP SLC37A3 MTRFR ARHGAP21 BCAR3 MEPCE CDCA4 HIP1 PYGO2 ZNF746 DCBLD1 ZNF146 ADPGK PCYOX1 GOSR1 ZMYND8 VOPP1 AHNAK2 BRD1 GAS1 PLEKHF2 ZSWIM1 KLHL36 CAMKK1 MICAL3 IVD ZNF136 PI4KB PDGFA FKRP ZNF142 ICAM1 RPUSD2 DACT1 POFUT1 EXTL3 BMPR2 KLHL18 FADD CYP1B1 LRRC8A CEBPZ MRM2 USP10 CHSY1 UBAP1 TENT5C SLC31A2 TAF5L TM9SF1 SLC67A2 SLC1A4 PIP4K2C CHST3 ZNF275 DCLRE1B RTL8B FBXL4 LATS1 PHLDB2 PATZ1 PYGO1 TTI1 SPART EPHA2 CEMIP2 FOSL2 ERRFI1 TUBB6 BCAR1 TGIF2 GJC1 FAM217B TET3 MED26 FZD8 FAM20B SIX4 TSPAN17 KIAA0513 SIPA1L3 ATP9A ZBTB6 GEMIN4 SETD2 CREBBP QSER1 EXT2 TBC1D10B IRF2BP2 FOXF1 SLC22A23 PRMT9 STEAP3 PHF23 RUSC2 ZNF691 SRXN1 HIVEP1 CHST10 CHAMP1 KLHL26 RDH13 FITM2 TENT5B MDM2 ZNF778 PDF SNX33 CTNND1 TMED7-TICAM2 PLEKHM1 PPP1R15B HARS2 TMEM185B HYAL2 XYLT1 NAV1 KIF1B KLHL21 MAML1 B4GALT7 SHROOM3 NSMCE3 RASAL2 CANT1 PISD ST3GAL1 CHST14 KANSL1 RTL6 RGMB AHNAK NRP1 IER5L KIF3B CDYL2 TNFRSF21 SMURF1 PRLR ZBTB5 PDE10A BIRC6 SGMS2 PPP2R2D CEBPB APOLD1 EXT1 USP31 RAB11FIP5 ZSWIM6 IER5 ARF6 ZBED8L TBCC BAG5 MRAS PPARGC1B SIK3 TENT4A HLCS WDR81 ZHX3 SPPL3 URB2 KANK4 ASB13 TATDN2 IRF2BPL UBL4A CHST15 LRP6 SIAH1 LGR4 ZNF398 NETO2 CAMK2G ZNF473 CHAC1 MARVELD1 NUP153 KLF3 PIGV RRP1B DNAJC30 FOXK2 TSFM ZNF700 THAP12 MAT2A LIMK2 ARFGEF3 RAP2B DCAF1 B3GALT6 CEBPA GTF2E1 HS6ST1 PIK3C2B PHF12 LMBR1 LATS2 PTPRJ ITPRIP SLC25A37 MEGF9 FOXF2 SOCS2 BFAR KANSL3 YTHDF1 IER2 TTC28 GALNT2 BCL7A ARPC5L HECA MN1 ZNF544 SPRED2 TRIM32 FAM43A AGAP1 TET2 OGDH TRRAP TCF20 DIXDC1 PRMT6 IER3 NCKAP5L PCNX1 GDF11 HASPIN KIF24 ZNF513 ZNF800 PNMA1 PURB XXYLT1 ATG5 NFYA E2F3 AMBRA1 ZNF124 PHF20 ADCY7 ZNF319 CCNT2 SEC16A SEC61A1 FIGNL1 SCARA3 SP1 NRF1 CCN2 CRKL AKAP13 TAF7 SERTAD1 DYRK2 TRERF1 KDM6A PXDN ABL2 TOR1AIP1 PEAK1 B3GNT2 CD83 ADNP DEGS1 TIMM8A SLC16A5 PLA2G15 MESD SACK1G ZBED1 ADCY9 SOX4 ZBTB39 HES1 LNPEP EPN2 ARID1B FIGN YTHDF2 SPIN1 SERTAD2 RRAGA SYDE2 ZBTB7B LRRC8C PANX1 PPRC1 MGAT1 SPTBN1 P3H4 CDK12 HEG1 ZDHHC5 GLCCI1 TLCD3A TSC22D1 RAF1 TMEM51 PPARGC1A FRS2 DLX1 TRAF4 CHPF2 RMI2 ZCCHC8 POLR3H MAEA ZFP36L2 LEMD3 GPAT4 LRIG2 SCAF8 ZSWIM4 TANC2 NOA1 NXN SPATA2 FZD2 TOB2 ST3GAL2 CSF1 GGA3 ZNF202 EPHB2 DLG5 WDR6 ZNF707 FEN1 ZNF35 ANKRD10 ZFP36 RHOB PRCC HARBI1 TOMM40L GTF3C4 ZNF841 NIF3L1 ZBED5 UBE3B ICE1 DEDD ZNF322 ARID5B ZIC5 MAGEF1 LRRN2 HEXIM1 ZNF687 TMEM186 TSC22D2 RBM38 NUP62 URB1 CSRNP2 MGAT2 SH3PXD2A BACE2 BEND3 FOXL2 IKBKB NR2F2 FZD6 RNF182 CBFA2T2 ZCCHC2 ZNF468 BTN3A2 TRIP12 MARS2 DNAJC14 SYNJ2 ZNF281 LHFPL2 SH3BP4 MGA PPM1D ZC3H4 TBL1X CYTH3 SLC25A43 ZNF445 A4GALT NR2F1 PALM2AKAP2 DUSP1 ABHD13 RBM12 ZKSCAN5 SACK1D SGMS1 MAML3 YOD1 ADCY3 HRCT1 DSE TSPYL1 CSRNP1 FAM156B SOCS5 WDR47 VCF1 ZNF460 SUGP2 DCUN1D2 THAP11 FAF2 IRS1 MAP2K4 ERC1 LRRC14 DENND5B PAQR7 HIVEP2 TNS3 DENND5A FZR1 UBTD2 ZNFX1 NUAK1 ZBTB22 DOCK5 DDIT4 PTRH2 SMPD1 ELF3 NSD1 SH3TC1 WSCD1 SLC35E2B TNFAIP3 FOXK1 RPRD2 BACH1 YTHDF3 RIPK1 BAMBI ZNF8 NAA40 PLAGL2 CD99L2 HPDL GEMIN5 MARVELD2 SGSH SMCR8 STX6 PPM1B TAF1C RCOR1 ZNF526 HAPSTR1 ZNF831 SLC2A6 LENG9 DYRK3 LDLR TRPS1 PRAG1 TLNRD1 TENT5A IP6K1 MGAT5 HNRNPF CHD8 REPIN1 RHOBTB2 MYC KCTD20 ZNF581 IL4R ARFGAP1 MANEAL ZNF12 C14orf119 GFOD1 IL17RA DISP1 TNRC18 AMIGO1 MSRB1 RBM15 PEG10 CNNM2 FBXO46 C5orf15 PLAGL1 SOCS3 HDHD3 FAM117B AHDC1 IL6R USF1 THADA MSL2 GALNT10 CHST12 RTN4R RHOV PTCH1 HPS6 THBS1 TRIO MUL1 AR MRPL34 ETS2 PPP4R1 C6orf89 ETF1 PTGR3 TM2D2 TMCC1 PDP2 ZNF765 JUNB KIAA0040 NUDCD3 KIAA0232 NUFIP2 CSTF2T C1orf74 CENPB OSBP USP38 CENPO FBXO34 L3MBTL2 C6orf120 SLC16A6 AKAP1 GNA12 SMAD7 RSBN1L TSHZ2 RIC8A BRI3BP ZNF318 DIDO1 SIPA1L1 ZNF507 ZNF496 IL17RB ROR2 CHMP1B TIMM22 EP300 SLC26A2 CLMP GNA13 ABHD15 NFIL3 USP9X PRDM4 ARL4A ZNF562 SP3 AHRR CLCN4 MCL1 LSM10 ADGRA3 NECAP2 MTF1 CCNT1 ZXDC ZNF324 APBB2 NCOA2 WDCP RREB1 INTS5 PCBP1 IGF1R TMEM223 EVC LRFN4 CPD KIF13A ADPRS

Column: elife-98903-supp4.xlsx-Sheet1-Unnamed_2
Genes (1830): CAT VPS26C UTP3 HFE AIMP1 LGR6 CHID1 CBR1 MYO10 LPAR1 DEF6 TBC1D22A ARPC4 OPN3 CD40 CYB561A3 ARL2 FADD ARCN1 ANXA11 NRXN3 KDF1 AHNAK2 GALNT1 SCGB2A1 LGALS3 TTC9C PIGY CTSB ETFB DNAJB9 MTIF3 CLIC6 DCST2 MBNL1 STIP1 TMEM184C APIP PDCD1LG2 ELL2 FDX1 RNF145 SNX18 PHKA1 COX14 PSEN2 PGAP3 SUMF1 DMKN FNDC3B CD82 GTF3C6 TWF1 SLC16A7 DNAJC21 CCR8 FTCDNL1 RPS13 MGST2 DMRT1 MCOLN2 FLNB KRTCAP2 NPSR1 HSPA4 ECHDC3 RFFL COX7C MRPL33 CAPRIN1 SDC1 MLEC CMC1 NQO1 SEC63 TRIP6 MVP TRIM41 UEVLD TLR5 UBLCP1 GCLM AVPI1 MOSPD1 PGLYRP4 POLR2L TMEM63B VDAC1 LAMB3 LASP1 RPL36AL SLC10A7 SLC1A3 DCTN5 DIMT1 AIG1 KIAA0930 DAZAP2 GALNT7 YWHAG ARF3 RRAS2 OSMR SRP19 ABCE1 TMEM14C LAMP2 ANXA7 TLR3 COBLL1 CLINT1 P3H4 MRPL1 GIMAP2 TACC2 FXYD5 PSMD1 KLF3 STT3A NINJ1 HLA-B ADH1C TMEM101 LNX2 BBLN CDCP1 KCNK2 SPRED1 ETV5 PPTC7 FAT2 HLA-DQB2 COL4A5 CANX FGD6 PSTPIP2 FKBP9 ZDHHC24 PHLDA2 TRIM56 DESI1 DCAF4 PAX9 SOCS1 SEPHS2 CFD HLA-C APOL1 CHMP4C TRMT112 SMAD1 FEZF1 KLRF2 NOP16 NEXMIF PYCARD RWDD2B GRINA TBCA UTP14A HSD17B12 DYNLT3 RPL27A PTGS2 AHCYL2 FABP5 CCDC127 RNF149 TRPS1 SLC30A1 NDUFA1 STUB1 SPTY2D1 PRR13 HEXA FGF13 USP40 EXOSC4 SC5D ASB9 ARFGEF3 PPP1CA RREB1 EHD4 PGGT1B MRNIP ARHGEF5 HARBI1 TMED9 RAB25 RAB9A CEP20 CLIC1 LMAN2 ATRAID ACOX1 DAPP1 SMAD3 COMMD10 AIFM3 FNTA EHD3 STK31 TXN VPS35 CD55 CYSTM1 CERT1 OCLN SLC27A2 RPL13 SUSD6 TMCO1 MLYCD MTM1 HYCC1 SH3BP4 FAM120AOS CAPNS2 AGPAT2 GTF2H1 SNTB2 BTF3 VMP1 SERINC1 ARHGAP24 GRN EPHA1 SLC35F5 PLXDC2 SLC35C1 WNT7B VPS33A COMMD8 NOMO2 LDHA TLR1 PARP3 CPD ARPC1B LYPLAL1 COPS4 ACTR3 THOC7 POLR3G PCSK6 TST PCBD1 THNSL2 PEX2 RNH1 NFKBIA PDE4A GYG1 BORCS6 NAGPA ABO TMBIM4 TMEM135 MAT2B LRRC4 ANOS1 NACC1 MAN2A1 KSR1 LEMD1 B3GALT4 ATP6V1G1 SDHC KRT19 RNF43 NAT10 ATP10D RELB MICA ARL6IP5 UGT1A1 EGR2 DCPH1 HCLS1 FKBP14 STEAP2 PFDN5 CTBS ADGRV1 AP1M2 YPEL5 SLC67A1 HPGD TAPBPL LNX1 METTL9 RHBDD2 SLC60A2 TNK1 UTP15 TMEM109 ATL3 ATP1A1 ANKRD22 DAGLB KIR2DL3 PTCD2 RPL23 HUS1 NHERF1 BCR ATF6 ATP6V1D PCDHA13 ARMC10 OSTM1 LPAR6 CMTM6 S100A8 RIDA UBL3 IBSP SPAG17 CD44 EIF4G2 EXOC3 MYOF RPL34 P2RY2 SHC1 FKBP2 S100B RHBDF2 GPX8 CDK8 CARD11 S100A11 NAMPT CMTM4 FUCA2 PNO1 ZNF516 LAMTOR2 GHITM AMD1 AGA LIMK1 DNAH3 CATSPERT REXO2 PKP3 LIPM CLDN12 RRP8 ARFIP2 PCARE TPT1 NECAP2 AUH SLC60A1 SAMD9 PPARD ZYX TAP2 ALG8 ZMYND15 IGF2R SRD5A1 PPP1CB STX11 NME3 C2CD2 ANGPTL4 BUD23 MYH14 PLB1 STEAP3 PPIL6 SLC20A2 CMTM8 IRAK2 RGS6 CNGA1 GSTK1 COQ10B ZFP36 ATXN1 ATP6V0E1 ENOX2 CASP10 ABCA13 UFL1 MAPKAPK3 TSKU EGF BET1L PBXIP1 FAM3B COMMD5 APOL2 REEP5 CTSH CSTA MBLAC2 ELOVL6 FERMT1 EMC3 RPL10A CDSN PPP2CA PLAAT3 SRD5A3 BTC MAN1A1 TBC1D8B MAML2 METTL1 ZC3H12A TBL2 SCN9A TMEM70 GLUL ANXA4 VAMP8 CRABP2 FETUB OR7C1 GOLPH3L MYLIP ACVR1 SLC38A6 KRCC1 BCL6 TLCD1 WDR41 DIPK1A YIF1A MALSU1 TMEM102 PTBP3 PNPLA1 MRM1 STK17A EXT2 LGALS3BP TG ALG1 LY75 PYGL MET PLS3 SSR1 NLRX1 IL1R1 ADAP1 GPX2 ARHGAP18 CEBPD EIF2D RAB10 ZBTB7A KLF8 AOAH TRIM21 CCDC152 CCDC73 TAGLN2 IVL TMCO4 SLC15A4 CNDP2 AKR1C4 EMC2 UROS CARD6 DGLUCY TIMM10B BTBD16 MRPL36 ARRDC4 GSR PRDX5 COMT DHX32 SDHAF2 CYCS MCTP2 EARS2 PCYOX1 IKBKE LRP5 PPP2R5A RAB3D STEAP1B CXCL8 SOCS3 FLYWCH1 AFG1L MIOS KIAA0040 CLTC PPL IL1RN CCDC28A UBE2A JUNB ARPC3 EFR3A PRSS16 TMEM43 IFI35 PURA AGGF1 IL6ST HOMEZ CADPS2 IARS2 SLC7A8 WASHC4 IRAK1 CDC50A NFE2L1 TMEM165 TLR2 RNF135 F11R CASP4 MERTK HPR CMTM7 UXS1 ABCC1 PIGV CAST RNF141 CD58 SMIM20 SH3PXD2B GLUD1 B3GNT5 AGTRAP DENND1B MRPS30 IPO7 COG7 GSTO1 DSTN STK26 SLC33A2 SLC3A2 TP63 EEF1D GSPT1 SLC12A7 NME7 ASGR2 MTCH2 NSUN2 SDAD1 ESRP1 PADI1 NCEH1 TXNDC17 NDUFAB1 PTPN2 LMX1B BAG3 GSDMA GLMP CTDSP2 PLA2G4F USP25 GPRC5C CPA6 LPP TRIM65 MTMR8 PLEKHB2 SESN2 NPBWR1 COXFA4 AKR1C1 KRT85 SBNO2 NDUFB10 BFAR AP5B1 CLEC2B SLC12A9 GAN POF1B PARVB WNT4 SRPRA HERPUD1 IL33R ESRRA PSMA1 TSNAX SHISA5 SLC2A12 GPNMB TPMT IFTAP GSKIP WWP1 IGSF1 CSNK1A1 EPCAM RRAD CCDC47 RIN1 ITPR3 CYP2S1 CNOT6L ETF1 FXYD3 P4HA2 DHRS3 GLB1 DDR1 CDC42SE1 TVP23B MYBPC2 EVPL CYP26C1 PGLS MRPL28 STX4 PNPO SCNN1A MANBA LGR4 SRFBP1 FCER1A PCSK5 ARF4 RDH10 IDE ELF1 EZR SMPD2 PRKAG1 VWA5A STBD1 HMGXB3 OS9 CTNNB1 CXCL16 TFB1M NRBF2 MYO1D ECHDC1 EIF3E TOMM7 PDXK NFE2L3 ACOT13 POMC ALOX15B EPHX1 SMIM15 SNX33 TRIM6 VAMP3 CIMAP2 IGFBP2 SERPINB1 LPCAT2 SPCS2 UQCRQ MYD88 TK2 BOLA3 CERS2 PLPP1 CDK7 CTTN ZNF174 STIM1 CD59 SLC7A11 NDUFAF2 SPTSSA HSPA8 FAM91A1 XKR9 ILRUN ALG3 ORMDL2 ARL8B SOD2 SCGB3A2 MRPS6 RHBDL2 TGFB1 ZBED2 TMEM258 DSG2 ELK4 RCC1L RAB1B ASPG SEC14L4 GOLGA5 ERO1A SCPEP1 TMED7 ERP29 GPAT3 RNLS SLC18B1 FURIN PHAF1 SAP18 ANO10 TNFRSF12A EEF2K CYRIB MRPL22 SACK1H UBA7 CLIP1 HERC4 NOMO3 MID1IP1 CCND1 RGS14 SPRYD7 ZNHIT2 ZIC1 EVI5 MTMR11 MAGT1 TXNDC9 SCFD2 UQCRC2 PHETA2 ENPP5 KCNK1 TMEM9B TMC7 S100A10 TMEM87A GRSF1 NRP2 MRRF GRM1 H2BC4 NDUFS4 UGT1A3 ARID5B SMPDL3A PMM2 NOAZFP EPN3 SLC5A3 IL18 HOXB4 GBE1 GRHL1 BHMT CTSD PGD CREM KDELR2 MAOA MAML3 SLC35F3 SLC13A5 HEXB ZFP36L1 ITPKB IRF2BPL CEMIP2 TMED10 OSBP PRSS36 AVL9 NTF4 SCAMP1 RNF217 PRKAA1 HLA-A ZNF429 PTGER4 SPMAP2L HBP1 DSE ALDOA IL13RA1 COG3 PSD4 MSH3 PARVA TOLLIP SSU72 ABCC3 GSDMC PTCHD3 PTGES2 P2RX4 NHS NFKB1 TAX1BP1 DTX2 EIF4E2 PPT1 ZNF622 PLCH1 PTTG1IP ALAD SH3D19 EIF4B BLNK LDHD FLOT1 ATP1B1 NECTIN1 CD1E GIPC1 RIPK4 CDIPT CD2AP KLHL21 HAS3 SRXN1 MTX1 MRPL17 PDSS2 TMEM248 ARSJ UBTD1 TNFSF10 AMFR EHF PCMT1 TMBIM6 MPP7 PCP4L1 NPTN HOPX FCHO2 TGFA TPBG PLAU PDIA3 PELO ASIC5 NDUFAF1 RSPH3 PON2 HIVEP2 BAIAP2L1 YAP1 SHROOM3 SWAP70 TMEM123 LAMP1 ITGB6 TENT2 CTSA SPRYD4 SCAMP3 LGALS9 CDS1 RNF6 LACTB IFI16 ITGA3 RASA1 CLDN7 TAPBP AHR ZP3 HERPUD2 ERP44 VWA2 RAP1B NIPAL2 FMO4 GDI2 S100A12 SCAMP2 CD1A FOSL2 SAMD4A SWSAP1 DBNL GGT1 UBR2 NUDT18 TMEM87B SLC37A2 NOD2 SHH CTNNA1 ACP6 PDCD6 TMT1B ASB13 CRYBG1 OSTC NSA2 MIF4GD OSGIN1 LITAF VPS41 DNAJC7 SLC51A PARP14 SRPRB PPP4C VPS37C SDHD GNG12 APRT FAM120A HACD4 RARG CD46 JMJD8 TMEM63A SAMD12 AMACR TMEM167A SLC25A43 ARHGEF16 OGFOD1 LTA4H BNIPL IER5L GPR87 ETFRF1 CYP4F12 RILP MAGEE1 MYH9 SLC25A23 MAP3K1 STAT6 IL36R SLMAP RAP2B SLC22A23 PEX13 MCOLN3 TMEM179B COA6 PPA1 SLC10A3 PIPOX GADD45B CPT1A NPL TCHH TRIM47 SLC50A1 ZNF618 TMEM216 TMEM35B HSPA9 DNAJB12 ADAM10 CNIH4 PYM1 RTP4 ZFAND6 PLRG1 HIBADH YIPF5 OSBPL10 RYR1 ITGB4 MXRA7 CYBA RPS25 TMEM229B ITGB5 MRPS18A SERPINB8 CFAP68 HLA-DOB PSMD7 MUC4 NANS PI4K2B MREG CTAGE4 TMPRSS4 ISCU RIN2 SH3BGRL3 COA1 ADH1A USP15 TMEM45A DDIT4 NFKBIZ LARP1 TENM4 CYP2A7 ME1 GSAP EEIG1 SEL1L3 AGFG2 TKT GABPB2 CAPZA2 KARS1 CXCL17 SH3RF2 ALPK1 COX4I1 BZW2 TRAF3IP2 CREG1 NECTIN4 BCAT1 SIX4 GORASP2 NT5DC1 GSTA1 LOX SASH1 GM2A LAD1 RAD50 TPP1 TTC22 MPZL2 ZSCAN31 EDEM2 E2F4 ZBTB7B TPST2 MARVELD2 POR MPZL3 RRS1 MIA2 SEC22B MGAT1 ZFYVE21 AP3B1 GRHL2 KCNK6 SH3YL1 HPS1 ZSWIM6 ZNF277 BAIAP2 TSPAN31 SCYL2 NOB1 HTATIP2 TNFAIP8 XRCC4 SIDT2 RIT1 JUP IER3 STOM CCDC86 CA12 DUSP22 CDH1 NRIP1 POLD4 CNOT11 AREG SERTAD2 MAP3K8 ABCA12 NDUFA10 POLR1F UBE2F SEPTIN2 SLITRK6 TMEM208 B2M PIP4K2C SURF4 OCIAD2 MSRB1 ABHD17C BAG2 GAL3ST4 TNIP2 BDNF PPARG CAP1 TMEM45B F12 PKM KIAA1671 LRRFIP1 BRI3 SMIM29 WWC1 LAMC2 TUFM RTN4RL1 KICS2 SIDT1 THAP4 PTPA CARD19 TPRG1 TPM3 LLPH ARFGEF1 BABAM2 ITPR1 LRG1 NDUFB3 PGK1 FAM89A UPK3B SLC39A7 GARS1 ADM RILPL2 PSAP CCZ1B HSPH1 SPINT1 MECOM NUMB TAB2 EFNA1 GBP2 GSTCD CD164 ULBP2 SYTL1 NRBP1 TTC8 FAM169A RPS23 TYMP PIGB GDE1 INTS5 CA11 CLIP4 A4GALT PLEKHM1 CD81 APOBEC3G ZDHHC15 CARD16 UBE2H KLHL5 CDC50B ZNHIT1 AKR1C3 OST4 MAL2 FOSL1 FHOD1 ATF6B RETSAT NIBAN2 BCL3 NXT2 RNASEL CEACAM1 UBE2L6 RUSF1 TRIM38 COPZ2 H6PD PLTP OGFRL1 CDC42SE2 TEC TNS4 TM7SF3 SSR2 MTREX ARL11 PFDN1 PTK2B ERGIC2 CWC27 ARHGEF37 CLTA FBXO32 ADAM9 ARHGAP26 WASHC5 ARL4A UFC1 PORCN ARPC2 MIPEP GRB2 ZMAT3 SYS1 ITGA2 PALLD PSMA3 ABI1 ESYT1 PIK3IP1 EXT1 ATOX1 STC2 TMEM250 XPR1 ZDHHC9 FBXL17 TRPM2 HIGD2A PCDH7 RNPEP NBR1 SLC31A1 BDKRB1 POLR1D DNAJA2 TAF9 NOTCH2 DDX43 RBM7 UBE2W CCT5 NEU1 HADHB ABTB2 AHNAK ERAP1 PLP2 TMEM138 CLEC10A SLFN5 PSMB8 KCTD11 TXNDC11 MRPL32 SGPP2 TNIP1 ABCA1 MAST4 XYLT2 ABHD14B UBC EEF1A1 MARVELD3 TMEM144 LACTB2 CRPPA RARA LIMS1 DCBLD1 CRHBP FTH1 JDP2 GALNT10 SPPL2A BMAL1 SOAT1 EPHX3 PSMD13 TMEM41B CNIH1 TPRG1L RPS14 FUT2 B4GALT1 NACA SGMS2 BAK1 EMB IL6R NPC2 CCNH EFNB2 TMEM37 SLC31A2 SMCO4 ODR4 IL22RA2 ADH5 RGS1 HDAC4 EIF4H SNX3 SPSB1 IL1A TMEM187 ELF3 SACK1E SOCS2 SLC38A9 SLC9A9 HMOX2 PIAS3 LARS1 BSPRY GFUS ELMO3 BCAP31 SNX17 SIL1 RSL1D1 ZDHHC5 CLCN3 DPAGT1 YKT6 HSD17B4 ELOB CCT6B ALG2 TAF10 FBXO27 B3GNT2 STK3 PGLYRP3 NIPAL3 ZNF385A SECTM1 LAMTOR1 SDK2 NCMAP RAB1A GRIP2 DCTD MAP3K11 MFSD1 COPB1 ARAP2 PYROXD2 TBC1D9B TTC39B KRT15 KLF9 FBXL8 DNAJB14 NDUFS6 IFFO2 LFNG PDLIM5 YY2 SPCS3 UST KBTBD12 UGDH P4HB JADE2 TNFSF15 TIGD2 PTPMT1 TES NOMO1 NOL3 SLFN12 HLA-E OGDH CYP4F11 FLYWCH2 MOB1A MGAT4B HOXD1 DRAM1 ADH7 ABCC10 THEM5 ETS2 ZNRD2 S100A13 RARS1 CLP1 SPRING1 G3BP2 NUDT9 CYFIP1 COG5 MAPKAP1 NOD1 TMED3 PRRG4 NCOA4 PCTP GFM2 ICOSLG HDDC2 IPO11 DCAF6 HES1 B4GALT7 HINT1 OTUD7B CCDC102A RAB38 IGBP1 MPHOSPH6 ABCD1 ERGIC1 PROCR TCAF2 UNC93B1 S100A9 LRP10 TNFRSF1A MTERF4 EIF3H S100A6 IRF2 EXPH5 ACE2 SIPA1L1 WWTR1 STYK1 KCNJ15 ACBD3 FAH ALDH5A1 CDC26 DUSP23 BCAS4 DHX29 SBDS QTGAL P3H2 MUSK CD151 OOEP TMBIM1 METTL15 SYNGR2 LRRK1 MR1 SNX2 PLAAT4 SUCLA2 EGLN3 EIF3M PPARGC1B NUB1 SP140L ZNF710 SNX9 CAPN1 SLC61A1 NACC2 WIPI1 BCO1 STEAP1 DEXI PDPR SLC16A3 THAP6 ASCC1 KTN1 GLYR1 NEDD9 ATP5PD TLCD2 PTCHD4 DIS3L2 TSG101 PNRC1 KRTCAP3 ASPH CD1B PTPN12 SND1 APLP2 RHOG RIOK2 USP53 FHIT SPG21 ST3GAL1 EEF1G TTC39A GPX1 AKR1C2 NSF BHMT2 CP SQSTM1 TTC1 COPS5 HTR7 UBE2D3 ERCC8 CEBPA PRICKLE3 LRRC8E FTL DCUN1D3 IL15 FAM220A EMP1 G6PD RNASET2 NAGLU DUSP3 PRDX6 TMC6 DNAAF5 TTC39C VDR RACK1 IL31RA DPP3 UGP2 USO1 TCIM SLC26A8 C1GALT1C1 CASP1 CAB39 CNKSR3 GXYLT2 INAVA GLRX3 PARP8 NIP7 BRMS1 ORAI3 GPR108 CSF2 TM9SF3 CDYL2 GLTP PRCP PRDX1 ALCAM PPA2 DNPEP NUCLEOLIN UBE2D1 APOBEC3C IDH1 ARSD RAI14 KGD4 ACTR2 CPLANE2 EIF2S3 PRMT3 MRC2 TATDN1 FHIP1A KMO MT1X IL18R1 SLC38A10 APOL3 NAP1L2 PAK6 LDAF1 RNF130 NMRK1 CD1C LIPA TYW1 QSOX1 ITPRIPL2 TBC1D2 IRF5 POMP ADI1 MAX ABCC4 GALNT6 MAP3K5 SLC39A1 ZCCHC9 MAP3K21 VWA8 CYP4F3 CIB1 ARL14EP SLC35A2 IMPDH1 IFITM3 HRG ATP8B1 SGK1 MMP15 RBMS1 RPS6KA4 HIPK3 NAA15 RNF13 FAM3C CHODL DNASE2 QKI TSC22D4 SCN1A CREG2 PRELID1 BCL2L13 UFM1 UQCC4 MAPKAPK2 TMEM92 PPCS NLN MTHFS RNF170 DAP3 MAP7 SLC13A1 ELOVL1 CREBRF HPGDS ANO3 RASSF5 ARHGEF35 KDELR3 TUT7 BACE2 SLC30A5 NAALADL2 CELSR1 NMI OCIAD1 PITPNM3 PLA2R1 SOX6 NUDT22 FBXO8 PARN CEBPB KANK1 LRIG3 IL4R TALDO1 RASSF10 PSMD12 RPL26L1 P4HA1 TCN2 CSTB RAC1 EMP2 ATP6AP2 IGFL3 PPIC LPAR5 COX7B KCNS3 UNC50 TRMT1L UGT1A6 CNOT12 AMMECR1 MTTP SKP1 AIFM1 NAGS ACSL1 SQOR PCMTD1 PSMC2 LARP4 COX18 TRADD TRIM16 ABTB3 UNC13B ERBB2 HPS5 ETV4 RPL7 CD207 ZMYND11 TARS1 OTUB1 LAMC1 RPS6KA3 AMPD3 GPR25 MRPS18B KRT8 C2CD4A RNF144B RPL13A MSN FRK CLPTM1L GALC RNF44 PLOD3 RPL12 ZDHHC3 RALB SPTLC1 TMEM134 TGFBI TMPRSS2 LMBRD1 SNAP23 CHPF2 PAK1 BLZF1 TRAM1 GABARAPL1 RETREG3 RAB6A ARHGAP27 ARL1 MYL12A IFNGR1 CORO1B SPRYD3 PMEL TRPM6 TMEM106B M1AP PTGR1 SSC4D CREB3L2 SLC9A7 ZDHHC1 GPR137B STYXL1 MTUS1 RAB21 SLC11A2 CRADD ERLIN2 ST6GALNAC2 SFT2D1 SYAP1 SLC66A3 FAM234A PLA2G4A ADORA2B PANX2 PRKCD TSPO EGFR IL1RAP ACVR1B DLX6 RAET1L PRICKLE1 HDLBP ILDR1 WIF1 BAMBI SERPINA11 GJD3 FAM13A TMC4 AKR1B10 MYLK4 PTPN13 LMNA FLAD1 TIGAR MAF MALL NIPAL1 AKR1B15 HAPSTR1 GSTO2 HPS3 OSTF1 ITPK1 RNF146 ANAPC16 ERRFI1 ZMPSTE24 MPG EDEM1 BHLHE40 TOM1 RNF125 ZNF860 ATP6V1E1 AP1S3 HSPA5 GPR157 ANXA2 TIGD6 KDM7A BCL7B MRPL23 FKBP15 SLC6A6 GCNT4 RAB29 DNAAF8 NFE2L2 LONP2 PRNP HDHD3 CPNE8 TM4SF1 RCHY1 RUNX1 MCCC2 DNAJC30 F2RL1 LGMN ITM2B SELENOP PPP1R11 CES2 MRPL14 PLEC HS6ST2 PPID MAPK9 SEMA4A SEMA4B IL17RC SLC35A4 BDH2 SLC29A3 ELK3 REST SLC36A1 SREK1IP1 PLBD2 FYCO1 NR1H3 NR3C1 ABITRAM MYO5C TBK1 ZBTB38 FAHD1 TMEM219

Column: elife-98903-supp4.xlsx-Sheet1-Unnamed_3; elife-98903-supp5.xlsx-Sheet1-Supplementary_file_5_The_potential_target_genes_of_YTHDF2_in_NSCLC_cells
Genes (33): TACC2 KLHL21 CLTC SERTAD2 OSBP ETS2 SEPHS2 HIVEP2 NR3C1 BCL2L13 TAB2 NOTCH2 IER3 DSE PCYOX1 MET GALNT10 SIPA1L1 VDR LARP1 ETF1 ARID5B NECAP2 RUNX1 OPN3 SOCS2 CPD KANK1 BFAR RAP2B NFE2L2 SH3BP4 LGR4
